Paper: PMC8079828
Source: Rummagene, which extracts columns of genes from supplementary tables. Genes are given as human symbols even where the study used another organism, and not in the table's order.

Column: mmc1.docx-0-Gene_abb
Caption: Multimedia component 1
Genes (13): CDX2, NKX2-1, ACTB, GSC, SOX1, NODAL, ZIC1, AFP, FOXA2, POU5F1, MIXL1, ESR1, CXCR4
